Paper: PMC13753245
Source: Rummagene, which extracts columns of genes from supplementary tables. Genes are given as human symbols even where the study used another organism, and not in the table's order.

Column: 13321_2026_1284_MOESM1_ESM.docx-0-Protein
Genes (14): ABL1 CPS1 GRIN2A GRM5 IGF1R ITGAL JAK2 KDR KIF11 MSH6 PDE10A PIK3CA RET USP7
